Paper: PMC10202122
Gene lists read by software from the paper's tables and supplementary files (Rummagene). Names were converted to human gene symbols, whatever the organism studied; row order is not kept.

Column: mmc1.pdf-0-cell_type
Caption: Supplementary Tables S1–S5
Genes (22): CD14, CD163, CD4, CD68, CD8A, ERG, FOXJ1, ICAM1, IL3RA, ITGB3, KRT7, KRT8, MPO, MUC5AC, MUC5B, PECAM1, SCGB1A1, SFTPB, SFTPC, SMN1, SPI1, TTF1

Column: mmc1.pdf-0-cell_type_1
Caption: Supplementary Tables S1–S5
Genes (12): ACE2, AGER, CD68, FOXJ1, KRT18, MCAM, MUC5AC, MUC5B, SCGB1A1, SFTPB, SFTPC, TMPRSS2
